Paper: PMC11954855
Source: Rummagene, which extracts columns of genes from supplementary tables. Genes are given as human symbols even where the study used another organism, and not in the table's order.

Column: 41419_2025_7530_MOESM5_ESM.xlsx-All_samples-Gene_refGene
Genes (212): SHMT2 PPM1D TTC38 DDX50 ATRX PPP4R3B ERMAP NHSL1 C12orf43 CCNB1 RCAN3 HACD3 TP53 ZFX ZMYM2 DNAJB4 SFSWAP ACSL3 TASOR2 CLNS1A MSH6 SETX TSG101 ZC3H7A ASPM AHNAK AHNAK2 ARHGAP21 AGER XIAP STAU1 ZBED3 KMT2A ZNF148 WDR36 HMGB1 FRAS1 UTP14C INTS6 MACO1 TTC1 NT5DC2 RAB11FIP1 RAB14 FIGNL1 DSG2 FMR1 DDX24 AGRN DDX49 PCM1 PARG HIF1A EPCAM RSL1D1 CPSF2 ACTN4 ARCN1 RBM26 HEATR1 MTUS1 MBD4 ZFTRAF1 NCOA2 EVPL EIF3A CSE1L ITPRIP JADE3 ADCY6 TAF11 SRRM1 SFPQ ARGLU1 PIK3C2B CHMP7 TRIM59 SF1 SMC4 SIPA1L3 TRIM37 WWC3 SART3 LONP2 BCLAF1 SSH2 BARD1 TSPAN8 MIS12 EZR PLRG1 SMARCD1 STT3B CASP8AP2 BDP1 DDX6 ZBTB38 CASP4 RPL6 NUP155 CIAPIN1 ZBTB4 TCF20 ACADVL CBX1 MDM4 NSUN2 POLE3 HDAC7 FBXL15 SBNO1 PIK3CA TOPORS SF3B1 SLC44A4 ILF3 TP53BP1 TIAM1 RHOU ITPK1 IFI30 KDM7A PDZK1IP1 ATP1A1 MCPH1 PUS7L SCAF4 YME1L1 BCL10 CCDC71 CPSF6 RFX7 SQSTM1 CDH17 MCCC2 RICTOR ANKLE2 ITPRID2 SUZ12 PHF10 GLIS3 ZC3H11A RAB5C DHX16 EIF4A2 DCTN4 QPRT RBBP6 OSBPL8 NUP98 TPRN KIAA1671 TOP2A WDR70 SETD1B CDK13 COBLL1 SNX14 MTIF3 MMADHC TMEM131 EMC4 EIF2S2 PRRC2C FLII MNMIP1 RARS1 ANXA7 FARSB TOX4 ERGIC2 CASZ1 RBM12 EXO5 RABEP1 ARID1A KIF15 NBN MAST2 PARP1 ERBIN PGK1 GTPBP6 PTPN12 C6orf62 NBPF8 CSTF2T BOD1L1 MIOS B3GNT5 RALA MCM3AP PROM1 NDC1 RBIS DMXL2 AHCYL1 UNC13B CCT8 DCLRE1B DYNC1H1 PRDX6 AP3D1 GPN3 PRPF39 KIF1C MED25 ZHX1 ANLN TSC22D4 PWWP2A PLIN2

Column: 41419_2025_7530_MOESM5_ESM.xlsx-All_samples-AAChange_refGene
Genes (213): GTPBP6 MTUS1 POLE3 UTP14C DCLRE1B STAU1 SF3B1 TMEM131 NBPF8 MDM4 TOPORS ACADVL WDR70 PUS7L DCTN4 XIAP ERMAP NBN CCDC71 TOP2A MMADHC NSUN2 EIF3A ZC3H11A SBNO1 PTPN12 PRDX6 CCNB1 MBD4 TRIM37 NHSL1 EIF4A2 TCF20 TSPAN8 AHNAK2 PLRG1 TIAM1 EVPL NT5DC2 AHCYL1 CASZ1 ERCC5 SF1 PPP4R3B MNMIP1 WWC3 ARID1A NUP98 RCAN3 PARG MED25 UNC13B ZHX1 MIOS CDK13 KMT2A PHF10 EXO5 ZFTRAF1 CASP4 SCAF4 PROM1 PCM1 CIAPIN1 CPSF2 BDP1 ASPM DNAJB4 ITPRIP PIK3CA DMXL2 PPM1D COBLL1 SRRM1 ZBTB38 CSTF2T ATP1A1 MSH6 RAB5C ZBED3 ZFX MAST2 ARHGAP21 LONP2 TASOR2 CSE1L SFPQ OSBPL8 IFI30 DDX6 SFSWAP KIAA1671 FBXL15 HDAC7 RABEP1 PGK1 CHMP7 CCT8 TP53BP1 DSG2 ZC3H7A NDC1 QPRT PARP1 AGRN YME1L1 MCPH1 TOX4 B3GNT5 TSG101 ITPK1 RFX7 BCLAF1 ARCN1 GLIS3 RBIS WDR36 PRPF39 SNX14 CASP8AP2 SSH2 EZR ACTN4 PLIN2 PDZK1IP1 NCOA2 ZBTB4 ATRX RARS1 SUZ12 AHNAK C12orf43 RAB14 MCM3AP SART3 SLC44A4 FIGNL1 STT3B GPN3 ITPRID2 TAF11 SIPA1L3 ACSL3 HMGB1 SMC4 C6orf62 SETX RALA HIF1A RBM12 FRAS1 ZMYM2 PWWP2A JADE3 ZNF148 FMR1 NUP155 KIF1C TTC1 RSL1D1 RICTOR TPRN CPSF6 ANKLE2 RBBP6 AGER AP3D1 ERBIN FLII FARSB ARGLU1 SMARCD1 BARD1 RBM26 EPCAM ADCY6 PIK3C2B SHMT2 MCCC2 HEATR1 RAB11FIP1 TP53 MACO1 TTC38 MTIF3 DDX49 BCL10 HACD3 EIF2S2 DHX16 CLNS1A DYNC1H1 TRIM59 CBX1 SQSTM1 MIS12 CDH17 ERGIC2 INTS6 DDX50 PRRC2C ILF3 DDX24 ANLN RPL6 ANXA7 KIF15 KDM7A TSC22D4 EMC4 RHOU BOD1L1 SETD1B
